Source: Rummagene, which extracts columns of genes from supplementary tables. Genes are given as human symbols even where the study used another organism, and not in the table's order.

Genes (6): NOD2 RIGI TLR2 TLR4 TLR5 TLR9
Column: v1.xml-Table_2-Gene_Deficiency

Paper: PMC2826797
